Paper: PMC11940908
Source: Rummagene, which extracts columns of genes from supplementary tables. Genes are given as human symbols even where the study used another organism, and not in the table's order.

Column: cimb-47-00201.nxml-Table_2-Name
Genes (6): ADGRG2, ZNF385B, BRSK2, HEBP1, PHF2, PON3
